Paper: PMC9743561 (part 5 of 5)
Source: Rummagene, which extracts columns of genes from supplementary tables. Genes are given as human symbols even where the study used another organism, and not in the table's order.

Column: 12887_2022_3764_MOESM3_ESM.xlsx-sampleB4-gene_name
Caption: Additional file 3
Genes (890): A1CF, AAAS, ABCB6, ABCB8, ABCC2, ABCF1, ABHD12, ABLIM1, ABLIM3, ACE, ACOT2, ACP5, ACSL3, ACSL4, ACSM2B, ACSS2, ADH1A, ADI1, AFG2A, AFG2B, AFTPH, AGFG2, AGPAT1, AGPS, AHCYL2, AHSA1, AIDA, AKAP1, AKR1C1, ALDH1A3, ALDH3B1, ALG11, ALG2, ALOX5AP, ANAPC1, ANAPC13, ANAPC4, ANXA9, AP1M2, AP1S1, AP3M2, AP3S2, APOC2, APPL2, AQP1, ARAP1, ARF5, ARFGAP3, ARFGEF1, ARFGEF2, ARHGAP35, ARHGAP5, ARHGDIB, ARHGEF1, ARHGEF10L, ARHGEF12, ARHGEF15, ARHGEF16, ARHGEF18, ARHGEF7, ARL6, ARL8A, ARL8B, ARMC6, ARPIN-AP3S2, ARSF, ARVCF, ASAP2, ASPH, ATG3, ATG4B, ATP2B4, ATP4A, ATP5MJ, BAG5, BAK1, BASP1, BCCIP, BPNT2, BRI3BP, BRIX1, BSND, BST1, C11orf96, C19orf25, C1QC, C2CD5, C4A, C6, C6orf136, C7, C8A, C8B, C8G, C9, CAB39L, CACNA2D1, CALML3, CALML4, CALU, CAMK2B, CAMK2G, CAMSAP1, CASP6, CASP8, CASR, CCDC6, CCDC9, CCDC93, CD109, CD151, CD44, CD74, CD99L2, CDH13, CDH5, CDK11B, CDKN2AIP, CDS2, CETN2, CFL2, CGNL1, CHAMP1, CHCHD4, CHCHD6, CHERP, CHID1, CHKB, CHLSN, CHMP4A, CHMP5, CHTOP, CKMT1A, CKMT2, CLASP2, CLCN5, CLEC18C, CLPX, CLTCL1, CNTN1, COG1, COG2, COG5, COL2A1, COL4A5, COL5A1, COLGALT1, COMMD6, COPG2, COPS6, COQ3, COQ7, COQ8B, CORO1A, CORO2B, CORO7, CORO7-PAM16, COX6A1, CPD, CPM, CPNE2, CPNE6, CPOX, CPSF1, CPSF3, CPSF4, CPT1B, CR1, CRYAA, CRYAB, CSDC2, CSK, CSTF2T, CSTF3, CTNNBL1, CTPS1, CTSG, CTSH, CUL3, CUL5, CUX1, CYBB, CYFIP1, CYP17A1, CYP1B1, CYP51A1, CYRIB, CYS1, DBR1, DCTD, DDHD2, DDX19A, DDX19B, DDX21, DDX24, DDX27, DDX39A, DDX3Y, DDX47, DDX50, DEPTOR, DERL1, DES, DHCR7, DHRS1, DHRS2, DHX16, DHX36, DHX40, DHX8, DIAPH1, DIP2A, DIS3L2, DKC1, DMD, DMXL1, DNAJB4, DNAJC10, DNAJC13, DNAJC3, DNASE2, DOCK2, DOCK6, DOCK7, DOK3, DOLPP1, DPF2, DPYSL3, DSC1, DSG2, DST, DTNB, DYNLL2, EBNA1BP2, ECM1, EEF1A2, EFCAB5, EFEMP1, EIF1AY, EIF2B3, ELMO1, ELMO2, ELMO3, ELOC, EMC4, EMD, ENDOD1, ENGASE, ENO3, ENPP3, EPCAM, EPDR1, EPS8, ERAP2, ERBB2, ERGIC1, ERLIN1, ESAM, EVPL, EXOC5, EXOC6B, EXOC8, EXOG, EXOSC6, EXOSC8, F2, FABP4, FAM107B, FAM120B, FAM185A, FAM3C, FARP2, FASTKD5, FBLN5, FBXO22, FBXO7, FDPS, FEN1, FERMT3, FGD4, FGD5, FGF2, FHOD1, FIBP, FIG4, FKBP1A, FKBP5, FKBP9, FMNL2, FMO5, FTO, FXR1, FXR2, FYCO1, GADD45GIP1, GAK, GAL3ST1, GALNS, GBF1, GCA, GCAT, GGA2, GHITM, GIMAP4, GIPC1, GIT2, GK2, GLUD2, GMDS, GNA14, GNAO1, GNPDA2, GNPNAT1, GOLGA2, GOLGA4, GOLM1, GOSR2, GPNMB, GPT2, GRB7, GRIPAP1, GSPT1, GSTA1, GSTA2, GSTM1, GSTM4, GTF2A1, GTF3C1, GTF3C4, GTF3C5, GYS1, H2AC6, H6PD, HACL1, HBG1, HBG2, HDAC2, HEATR3, HERC4, HIGD2A, HK3, HLA-C, HLA-DPB1, HLA-DRB3, HLA-E, HM13, HMGB3, HNRNPA1L2, HOOK1, HOOK3, HOXD8, HPRT1, HSBP1, HSD17B14, HSD17B2, HSPA14, HSPA6, HSPB6, HSPBP1, HSPE1-MOB4, HTRA1, HTT, IGF2BP2, IGF2R, IGFALS, IGSF3, ILKAP, IMP3, INPP4A, INPP5K, INSR, INTS10, INTS3, INTS9, IQSEC1, ISCU, ISG15, ITGA3, ITGAM, ITGAV, ITGB4, ITIH2, ITPR1, JUP, KANK2, KAT7, KCMF1, KCNJ10, KCP, KIDINS220, KIF1A, KIF1B, KL, KPNA6, KRT1, KRT10, KRT13, KRT14, KRT16, KRT17, KRT19, KRT2, KRT5, KRT6A, KRT6C, KRT72, KRT73, KRT75, KRT77, KRT79, KYAT1, LAMA4, LAMP1, LANCL2, LARP7, LBP, LCMT1, LCN2, LCP1, LETMD1, LIMCH1, LIMS1, LIMS2, LMAN2L, LNPEP, LPCAT2, LPL, LRCH1, LRCH4, LRP1, LRRC1, LRRC57, LRRFIP1, LSM1, LSM14A, LSS, LUC7L, LUC7L2, M6PR, MAGED2, MAGOH, MAN2C1, MARK2, MBD1, MBNL1, MBNL2, MCM3, MCMBP, MED1, MELTF, MFGE8, MGLL, MIA3, MICAL1, MICAL3, MIEN1, MINDY1, MINK1, MINPP1, MLXIPL, MOB1B, MOCS3, MPC1, MPRIP, MRC2, MRPL13, MRPL18, MRPL46, MRPL52, MRPL55, MRPS12, MRPS15, MRPS16, MRPS21, MRPS28, MRPS33, MRRF, MSN, MTA2, MTMR12, MTMR14, MTX3, MUC1, MUC16, MYL6B, MYO1G, MYOF, NAA16, NAAA, NAT10, NBAS, NCK2, NCKIPSD, NCOA5, NDEL1, NDUFA7, NDUFAF4, NDUFB7, NDUFC2, NEDD4, NEDD4L, NEDD8, NEU1, NHLRC3, NHP2, NISCH, NLN, NME1, NMNAT1, NOL3, NOL9, NOLC1, NOMO3, NOP2, NOS3, NPC1, NPR1, NT5DC1, NUBP1, NUBPL, NUCB2, NUDT8, NUDT9, NUMB, NUP107, NUP153, NUP205, NUP35, NUP62, NUP98, NXN, OAS3, OGFR, OMA1, ORM1, OSBPL10, PABPC1L, PACS1, PAK1, PAK2, PAK4, PAPLN, PARS2, PARVB, PBXIP1, PCBD2, PCDH1, PCDH11X, PCNT, PCOLCE, PCYOX1L, PCYT1A, PCYT1B, PDCD4, PDE12, PDF, PDLIM3, PDPK1, PDSS1, PES1, PEX11G, PEX14, PGK2, PGM3, PHKG2, PHYHIPL, PHYKPL, PI4K2A, PICK1, PIGK, PIGS, PIK3C2A, PIK3CB, PIK3CG, PIP4K2A, PITHD1, PITPNB, PKN1, PKN2, PKP2, PLA2G4F, PLCB1, PLCD1, PLD3, PLEKHA1, PLEKHF2, PLEKHO2, PLXNB1, PNN, POFUT1, POLR2B, POLR2E, POLR2I, POSTN, POTEI, POTEJ, PPM1F, PPM1K, PPOX, PPP1R10, PPP1R12C, PPP1R1A, PPP1R9B, PPP2R5C, PPP2R5D, PPP2R5E, PPP4C, PPP6R2, PRAF2, PREB, PRKAA2, PRKACB, PRKAG1, PRKAR1B, PRPF38A, PRPF40A, PRPF6, PRPSAP2, PRSS1, PRSS2, PSMA4, PSMD14, PSMD4, PSME3, PTBP2, PTDSS2, PTGR3, PTPN1, PTPN6, PTPN9, PTPRD, PTPRG, PTPRS, PUF60, PXDN, PXK, PYGL, PYROXD2, PYURF, QRSL1, RAB11FIP3, RAB12, RAB1A, RAB22A, RAB25, RAB29, RAB34, RAB35, RAB3GAP1, RAB4A, RAB8A, RABGGTA, RAC2, RAD23B, RALB, RAP2A, RAP2C, RASAL1, RBBP7, RBBP9, RBM17, RBM3, RBMX, RBMXL1, RCC1, REG1A, REPS1, RER1, RFC1, RHOC, RIC8A, RIT1, RNASEL, RNF14, RNF170, RNF31, RNF40, RNMT, ROGDI, RP2, RPF2, RPL28, RPL35A, RPLP1, RPRD1A, RPS27, RPS6KA1, RSF1, S100A1, S100A2, S100A6, S100A9, SAMHD1, SCAF8, SCAMP1, SCARB2, SCYL3, SDCBP, SDF2L1, SDR39U1, SEC11C, SEC16A, SEC24C, SEC61A1, SEPSECS, SERPINF2, SFRP1, SFXN4, SGK3, SGPL1, SH3BGRL3, SH3GL2, SH3KBP1, SHBG, SLC12A2, SLC12A7, SLC12A9, SLC17A3, SLC17A5, SLC22A5, SLC25A18, SLC25A22, SLC25A5, SLC25A6, SLC27A1, SLC2A2, SLC2A9, SLC30A7, SLC37A4, SLC39A11, SLC39A14, SLC39A5, SLC4A7, SMAD1, SMAD2, SMAD3, SMARCA1, SMARCA4, SMARCA5, SMC3, SMIM1, SMUG1, SNAP29, SNF8, SNTB2, SNX14, SNX30, SNX8, SORL1, SORT1, SP3, SPART, SPCS3, SPNS1, SPON1, SPTLC2, SREK1, SRM, SRP54, SRPRB, SRR, SRSF3, SSH3, STAT1, STAT3, STAT5B, STK25, STT3B, STX5, STXBP1, SUGP2, SUMF2, SYNE1, SYNGR2, TAF15, TAMM41, TAOK3, TAP1, TAP2, TATDN3, TBC1D10B, TBC1D15, TBC1D5, TBC1D9B, TBCE, TBCK, TBL2, TBL3, TCEA1, TFAP2A, TFB2M, TGFBR3, THBS4, THEM6, THOC6, THSD4, TIA1, TIMM9, TIMMDC1, TINAGL1, TIPRL, TJP3, TK2, TLN2, TMBIM1, TMCC3, TMEM14C, TMEM167A, TMEM50B, TMEM63A, TMEM65, TMEM70, TMEM94, TMX2, TNFAIP2, TNPO3, TOR1A, TP53RK, TPM2, TPM4, TPP2, TPRKB, TPRN, TRAM1, TRAPPC1, TRAPPC3, TREH, TRIM2, TRIM21, TRIM3, TRIM56, TRMT1, TSG101, TSLIG3A, TSNAX, TSSC4, TTC39B, TUBA1A, TUBB1, TUBB2A, TUBB2B, TUBB3, TUBB4A, TUBG1, TWF2, UBE2D1, UBE2V2, UBE3C, UBE4A, UBL4A, UBQLN2, UBR4, UBXN4, UBXN7, UFC1, UFSP2, UMOD, UNC45A, UQCC1, USE1, USP15, VAMP7, VARS2, VASP, VBP1, VPS11, VPS13C, VPS18, VPS33A, VPS52, VTN, VWA5A, VWF, WARS2, WDR26, WDR55, WDR7, WDR81, WLS, XRN2, YBX3, YIPF2, YIPF6, YLPM1, YME1L1, ZC3H15, ZC3HAV1, ZFP42, ZFYVE19, ZNF512

Column: 12887_2022_3764_MOESM3_ESM.xlsx-sampleB5-gene_name
Caption: Additional file 3
Genes (580): A1CF, AAAS, ABCB6, ABCB8, ABCC2, ABCF1, ABI2, ABLIM1, ACE, ACOT2, ACOT4, ACP5, ACSL3, ACSL4, ACSM2B, ADH1A, ADI1, AGPAT1, AGPS, AHCYL2, AHSA1, AKAP1, AKR1C1, ALDH1A3, ALDH3B1, ALG1, ALG13, ALG2, ANK1, AP3M2, APOC2, APPL2, ARF5, ARFGEF1, ARFGEF2, ARG1, ARHGDIB, ARHGEF1, ARHGEF10L, ARHGEF12, ARL8A, ARL8B, ARMC8, ARSF, ARVCF, ASPH, ATG3, ATP2B4, ATP4A, ATP6V1G2, ATXN2, ATXN2L, BAG2, BAG5, BAK1, BASP1, BPNT2, BRCC3, C19orf25, C1QB, C4A, C5, C7, C8B, C9, CAB39L, CALML3, CALML4, CALML5, CALU, CAMK2B, CAMK2G, CASP14, CASP6, CASR, CCDC93, CD44, CD59, CD68, CD74, CD93, CD99L2, CDH13, CDH5, CDK11B, CDS2, CFL2, CGNL1, CHD6, CHID1, CKMT1A, CLASP2, CLCN5, CLN6, CLPX, CLTCL1, CNIH4, CNOT9, COG1, COG5, COG6, COL4A5, COLGALT1, COPG2, COPS6, CORO1A, CORO7, CORO7-PAM16, CPNE2, CPNE6, CPSF1, CPSF3, CPSF4L, CPSF7, CRYAB, CRYZL1, CSK, CSTA, CSTF2T, CSTF3, CTBS, CTSG, CTSH, CUL3, CUL5, CUX1, CYFIP1, CYRIB, DBR1, DCTD, DDX27, DDX39A, DDX3Y, DDX47, DEFA3, DEPTOR, DES, DHRS1, DHRS3, DIS3L2, DKC1, DNA2, DNAJB2, DNAJB4, DNAJC13, DNAJC3, DPM3, DPYSL3, DSC1, DSG1, DSG2, DYNLL2, DYNLT1, EBNA1BP2, EEF1A2, EFEMP2, ELP1, EMC3, EMD, ENDOD1, ENGASE, ENO3, EPS8, ERGIC1, ERLIN1, EXOC3L4, EXOC6B, EXOSC2, F2, FABP4, FAM107B, FAM3C, FAT3, FBLIM1, FBLN5, FBXO22, FDPS, FEN1, FGD4, FHOD1, FKBP1A, FKBP9, FLG2, FMNL2, FMO3, FMO5, FOLR2, FUCA2, FXR1, FXR2, GAK, GAL3ST1, GALNS, GET4, GFM2, GGA2, GIMAP4, GIPC1, GIT2, GK2, GLUD2, GNA14, GNAO1, GNPDA2, GOSR1, GOSR2, GPLD1, GPNMB, GPT2, GSPT1, GSTA1, GSTA2, GYG1, H2AC6, HACL1, HAX1, HBG1, HBG2, HEATR3, HEXIM1, HK3, HLA-C, HLA-DPB1, HLA-DQA1, HLA-DRB3, HLA-DRB4, HLA-E, HM13, HMGB3, HMGN5, HNF4A, HNRNPA1L2, HSCB, HSD17B14, HSPA6, HSPB6, HSPBP1, HSPE1-MOB4, HTT, HYI, IFIT3, IGF2BP2, IGF2R, IGFBP4, IKBIP, ILKAP, ISG15, ITGA3, ITGAM, ITGAV, ITIH2, ITIH3, ITPR1, JUP, KANK2, KAT7, KCP, KLHL22, KPNA6, KPRP, KRAS, KRT1, KRT10, KRT13, KRT14, KRT16, KRT17, KRT19, KRT2, KRT5, KRT6A, KRT6C, KRT72, KRT73, KRT75, KRT77, KRT78, KRT79, KRT80, LAMA4, LAMP1, LANCL2, LARP7, LBP, LCLAT1, LCP1, LGALS7, LIMCH1, LMAN2L, LNPEP, LPCAT2, LRP1, LRRC1, LRRC57, LSM14A, LSP1, LSS, LTBP4, LUC7L2, MAGED2, MAGOH, MAN1C1, MAN2B2, MAP1B, MARCKSL1, MBNL1, MBNL2, MCM3, MED1, MFAP2, MFN2, MGLL, MINK1, MOB1B, MPRIP, MRC2, MRPL18, MRPL3, MRPL50, MRPL51, MRPS12, MRPS28, MRPS33, MSN, MTA2, MTMR11, MTMR14, MX1, MX2, MYL6B, MYOF, NASP, NAT10, NDUFA7, NDUFB7, NDUFC2, NEDD4, NEDD4L, NEU1, NFIA, NFIB, NHP2, NME1, NMNAT1, NMT2, NOMO3, NOP2, NOS3, NRP1, NUP107, NUP153, NUP205, OAS1, OAS3, OLFML1, ORM1, PABPC1L, PAK1, PAK2, PAK4, PAPLN, PARVB, PBXIP1, PCDH11X, PCM1, PCSK1N, PCYT1A, PCYT1B, PDCD4, PDE12, PDF, PES1, PEX1, PEX11G, PEX14, PFKFB2, PGK2, PGM3, PHACTR4, PI4K2A, PIGK, PIK3CG, PIK3R4, PKN1, PKP2, PLBD2, PLCD1, PLD3, PLOD1, PNKD, PNN, POFUT1, POLR2B, POSTN, POTEI, POTEJ, PPAT, PPOX, PPP4C, PRAF2, PRKACB, PRKAG1, PRPF40A, PRPSAP2, PRRC1, PRSS1, PRSS2, PSMA4, PSMD14, PSMD4, PSME3, PTBP2, PTDSS2, PTGR3, PTPN1, PTPRC, PUF60, PXDN, PYGL, PYROXD2, RAB12, RAB1A, RAB25, RAB29, RAB35, RABGGTA, RAC2, RAD23B, RALB, RALGAPA2, RAP2A, RARS2, RBBP7, RBM22, RBM3, RBMX, RBMXL1, RCC1, REG1A, RHOC, RIC8A, RNASE3, RPF2, RPL35, RPL35A, RPP30, RPRD1A, RPS27, RPS6KA1, S100A7, S100A9, SAMHD1, SCARB2, SDR39U1, SEC11C, SEC16A, SEC24C, SEC61A1, SEC61B, SERPINA12, SERPINB12, SH3GL2, SLC12A2, SLC12A7, SLC12A9, SLC16A2, SLC17A3, SLC17A5, SLC25A18, SLC25A22, SLC25A36, SLC25A5, SLC25A6, SLC2A2, SLC2A9, SLC34A1, SMAD2, SMAD3, SMARCA1, SMARCA4, SMARCA5, SMC3, SMIM1, SMTN, SNTB2, SNX30, SORT1, SPART, SPATS2L, SPG21, SPIN1, SPON1, SRPRB, SRSF3, STAB1, STAM2, STAT1, STAT3, STK25, STT3B, SUGP2, SUMF2, SUMO1, SYNE1, TAF15, TBC1D15, TBC1D5, TBC1D9B, TBL2, TCEAL4, TCIRG1, TEAD1, TGM1, TGM3, THBS4, THEM6, THOC6, THSD4, TIMM8B, TIMM9, TIMMDC1, TINAGL1, TK2, TLN2, TM9SF2, TMBIM1, TMEM119, TMEM14C, TMEM160, TMEM167A, TMEM63A, TMPPE, TNFAIP2, TP53BP1, TPM2, TPM4, TPP2, TPRKB, TRAM1, TRAPPC1, TRAPPC3, TSLIG3A, TSNAX, TTYH3, TUBA1A, TUBB1, TUBB2A, TUBB2B, TUBB3, TUBB4A, TUBG1, TWF2, UBA3, UBE2V2, UBLCP1, UBQLN2, UBR4, UBXN4, UMOD, UNC45A, USE1, VAMP7, VPS13C, VPS18, VPS33A, VPS52, VPS53, VTN, VWF, WARS2, WDR7, WDR81, WIPF1, XPO4, XPOT, XRN2, YBX3, ZC3H15, ZC3HAV1, ZFP42

Column: 12887_2022_3764_MOESM3_ESM.xlsx-sampleB6-gene_name
Caption: Additional file 3
Genes (582): A1CF, AAAS, ABCB8, ABCF1, ABHD12, ABI2, ABLIM1, ACE, ACOT2, ACOT4, ACP5, ACSL3, ACSL4, ACSM2B, ADH1A, ADI1, AGPS, AGR2, AHCYL2, AHSA1, AIDA, AKR1C1, ALDH1A3, ALDH3B1, ANK1, AP1M2, AP1S1, AP3M2, ARAF, ARAP1, ARF5, ARFGAP3, ARHGDIB, ARHGEF10L, ARHGEF12, ARHGEF16, ARL8B, ARMC6, ARMCX2, ARPIN-AP3S2, ARSF, ASPH, ATE1, ATP2B4, ATP4A, ATP6V1G2, ATXN2L, BAG2, BMP2K, BOP1, BPNT2, BRIX1, C19orf25, C1QB, C2CD5, C4A, C5, C6, C7, C8B, C9, CAB39L, CALML3, CALML4, CALU, CAMK2B, CAMK2G, CASP1, CASP6, CASR, CCDC6, CCDC9, CCDC93, CD163, CD59, CD74, CD93, CDH13, CDH5, CDK11B, CDKN2AIP, CDS2, CFDP1, CFHR2, CFL2, CGNL1, CHCHD6, CHD6, CHMP4A, CHST13, CKMT1A, CKMT2, CLCN5, CLDN2, CLEC18C, CLPX, CLTCL1, CNTN1, COG1, COG5, COL4A5, COLGALT1, COPG2, COPS6, COQ8B, CORO1A, CORO2B, CORO7, CORO7-PAM16, CPA3, CPD, CPM, CPNE2, CPNE6, CPSF1, CPSF2, CPSF3, CPSF7, CRYAB, CSK, CSTF2T, CSTF3, CTNNBL1, CTSG, CTSH, CUL3, CUL5, CUX1, CYFIP1, CYP17A1, CYP51A1, CYRIB, DDX19A, DDX19B, DDX21, DDX27, DDX39A, DDX3Y, DEFA3, DES, DHCR7, DHRS1, DHX16, DHX36, DHX40, DHX57, DIAPH1, DKC1, DNAJB2, DNAJB4, DNAJC13, DNAJC3, DPYSL3, DYNLL2, EEF1A2, EIF3H, ELMOD2, ELOC, ELP1, EMD, ENO3, EPS8, ERGIC1, EXOC3L4, EXOC6B, EXOC7, EXOC8, EXOG, EXOSC5, F2, FAM3C, FBLIM1, FBLN5, FBXO22, FDPS, FEN1, FERMT3, FGD4, FIG4, FKBP11, FKBP1A, FKBP5, FKBP9, FLRT3, FMO5, FOLH1, FOLR2, FOXK1, FUCA2, FXR1, FXR2, GAK, GAL3ST1, GAPVD1, GBA3, GBF1, GCA, GET4, GGA2, GGCX, GIMAP4, GIPC1, GIT1, GIT2, GK2, GLIPR2, GLUD2, GMDS, GNA14, GNAO1, GNPDA2, GSDMD, GSPT1, GSTA1, GSTA2, GSTM1, GSTM4, GYG1, GYS1, H2AC6, H6PD, HACL1, HAX1, HBG1, HBG2, HCLS1, HDAC2, HEATR3, HIGD2A, HLA-C, HLA-DPB1, HLA-DQA1, HLA-DRB3, HLA-E, HMGB3, HNRNPA1L2, HPRT1, HSD17B14, HSPA14, HSPA6, HSPB6, HSPB8, HSPBP1, HSPE1-MOB4, HTRA1, HTT, HYI, IFIT3, IFT27, IGF2BP2, IGF2R, IGFBP4, IGSF8, ILKAP, INPP5K, ISG15, ITGA3, ITGAV, ITGB4, ITIH2, ITPR1, JUP, KANK2, KPNA6, KRAS, KRT1, KRT10, KRT13, KRT14, KRT16, KRT17, KRT19, KRT2, KRT5, KRT6A, KRT6C, KRT72, KRT73, KRT75, KRT77, KRT78, KRT79, KRT80, LAMA2, LAMA4, LAMP1, LANCL2, LBP, LCLAT1, LCP1, LIMCH1, LRP1, LRRC1, LRRFIP1, LSM14A, LSP1, LSS, LTBP4, LUC7L2, LXN, MAGED2, MAGOH, MAMDC2, MAN2C1, MAP1B, MARCKSL1, MBNL1, MBNL2, MFGE8, MFN2, MGLL, MICAL1, MIEN1, MIMS2, MINK1, MOB1B, MPO, MPRIP, MRC2, MRPL13, MRPL3, MRPS28, MRPS33, MSH2, MSN, MTA2, MTMR14, MX1, MX2, MYL6B, MYOF, NASP, NAT10, NCK2, NCKIPSD, NDUFA7, NDUFB7, NDUFC2, NEDD4, NEDD4L, NEU1, NEXN, NME1, NOMO3, NQO1, NRP1, NT5E, NUB1, NUBP1, NUP153, NUP205, NUP98, OAS3, ORM1, PABPC1L, PAK1, PAK2, PAK4, PAPLN, PAPOLA, PARVB, PCDH11X, PCNT, PCSK1N, PCYT1A, PCYT1B, PDCD4, PDPK1, PEX11G, PEX14, PFKFB2, PGK2, PGM3, PHYHIPL, PHYKPL, PI4K2A, PIGK, PIK3C2A, PIK3CG, PIK3R4, PITHD1, PITPNB, PKN1, PLBD1, PLCD1, PLD3, PLEKHA1, PLIN2, PNKD, PNN, POSTN, POTEI, POTEJ, PPIC, PPM1F, PPOX, PPP4C, PRKAA2, PRKACB, PRKAG1, PRKAR1B, PRKG1, PRPF38A, PRPF40A, PRPF6, PRPSAP2, PRSS1, PRSS2, PSMA4, PSMD14, PSMD4, PSME3, PTBP2, PTGR3, PTP4A1, PTP4A2, PTPN1, PTPN9, PTX3, PUF60, PXDN, PYGL, RAB11FIP3, RAB1A, RAB25, RAB29, RAB35, RAB3GAP1, RAB4A, RAB8A, RABGGTA, RAC2, RAD23B, RALB, RALGAPA2, RAP2A, RAP2C, RARS2, RBBP7, RBM17, RBMX, RBMXL1, RDH10, REPS1, RHOC, RIC8A, RIPK1, RNF31, RNMT, ROGDI, RP2, RPL28, RPL35, RPL35A, RPP30, RPRD1A, RPS27, RPS6KA1, S100A1, S100A2, S100A6, SAMHD1, SCARB1, SCARB2, SDCBP, SDR39U1, SEC11C, SEC24C, SEC61A1, SEC61B, SEPSECS, SERPINF2, SFXN4, SH3BP1, SLC12A9, SLC17A3, SLC17A5, SLC22A5, SLC25A18, SLC25A22, SLC25A5, SLC25A6, SLC2A2, SLC2A9, SLC34A1, SLC39A11, SMAD2, SMAD3, SMARCA1, SMARCA4, SMARCA5, SMC3, SMURF1, SNTA1, SNTB2, SNX30, SNX7, SORT1, SPART, SPATS2L, SPIN1, SPON1, SRM, SRPRB, SRSF3, STAB1, STAM2, STAT1, STAT2, STAT3, STK25, STT3B, STXBP1, SUMF2, SUPT5H, SVIL, SYAP1, TAF15, TAOK3, TAP1, TAP2, TBC1D15, TBC1D9B, TBCE, TBL2, TCIRG1, THEM6, THSD4, TINAGL1, TLN2, TMBIM1, TMEM167A, TMEM38B, TMEM63A, TNFAIP2, TNPO3, TPM2, TPM4, TPP2, TPRKB, TRADD, TRAM1, TRAPPC1, TRAPPC3, TRIM47, TSC22D2, TSG101, TSLIG3A, TSNAX, TUBA1A, TUBB1, TUBB2A, TUBB2B, TUBB3, TUBB4A, TUBG1, TWF2, UBA3, UBE2V2, UBLCP1, UBQLN2, UBR4, UMOD, UNC119, UNC45A, USE1, USP15, VBP1, VCAM1, VPS11, VPS13C, VPS33A, VPS37B, VTI1B, VTN, VWA5A, WARS2, XPO4, XRN2, YBX3, ZC3H15, ZC3HAV1

Column: 12887_2022_3764_MOESM3_ESM.xlsx-sampleB7-gene_name
Caption: Additional file 3
Genes (771): A1CF, AAAS, ABCA8, ABCB6, ABCB8, ABCC2, ABCF1, ABLIM1, ACE, ACOT2, ACP5, ACSL3, ACSL4, ACSM2B, ACSM5, ACSS2, ADCK1, ADGRG1, ADH1A, ADI1, AGPS, AHCYL2, AKR1C1, ALDH3B1, ALG1, ALG11, ALG13, ALG2, ALG3, ANAPC13, ANK1, ANKIB1, AP1M2, AP1S1, AP3M2, APOC1, ARAP1, ARF5, ARFGEF1, ARFGEF2, ARG1, ARHGAP35, ARHGAP5, ARHGDIB, ARHGEF10L, ARHGEF12, ARHGEF16, ARHGEF6, ARHGEF7, ARL6, ARL8A, ARL8B, ARMC6, ARMC8, ARMCX3, ARSF, ASAP2, ASMTL, ASPH, ATE1, ATP2B4, ATP4A, ATP6V1G2, BAG5, BASP1, BCR, BIRC6, BRIX1, BSND, C11orf96, C19orf25, C2CD5, C4A, C5, C6, C6orf136, C7, C8B, C9, CAB39L, CACNA2D1, CALML3, CALML4, CALML5, CALU, CAMK2B, CAMK2G, CAMSAP1, CASP14, CASP6, CASR, CCDC6, CCDC9, CCDC93, CD109, CD34, CD44, CD59, CD74, CD93, CDC50A, CDH13, CDK11B, CDK3, CDK6, CDKN2AIP, CDS2, CDSN, CELSR1, CFDP1, CFL2, CGNL1, CHAMP1, CHCHD4, CHCHD5, CHCHD6, CHD6, CHID1, CHKB, CHMP4A, CHTOP, CKMT1A, CKMT2, CLASP2, CLCN5, CLEC18C, CLPX, CLTCL1, CNOT9, CNPY4, CNTN1, COG1, COG4, COG5, COG6, COL4A5, COLGALT1, COPG2, COPS6, COQ3, COQ7, COQ8B, CORO1A, CORO2B, CORO7, CORO7-PAM16, COX6A1, CPA3, CPM, CPNE2, CPNE6, CPSF1, CPSF2, CPSF7, CR1, CRYAA, CRYAB, CRYZL1, CSDC2, CSK, CSNK2A2, CSTA, CTNNBL1, CTSG, CTSH, CUL3, CUL5, CUX1, CYFIP1, CYP17A1, CYP3A5, DBR1, DCAF8, DCTD, DDX19A, DDX19B, DDX21, DDX27, DDX39A, DDX3Y, DEPTOR, DERL1, DES, DHCR7, DHRS1, DHRS2, DHRS3, DIAPH1, DKC1, DMD, DMKN, DMXL1, DNA2, DNAJC10, DNAJC13, DNAJC5, DOCK7, DOK3, DPYSL3, DSC1, DSC3, DSG1, DTNB, DYNLL2, DYNLT1, DYNLT3, EBNA1BP2, ECE1, EEF1A2, EFEMP1, EIF1AY, EIF2B3, EIF3H, ELMO1, ELMO2, ELN, ELOC, EMC3, EMC4, EMD, ENDOD1, ENO3, ENPP3, EPS8, ERAP2, ERBB2, ERGIC1, ERLIN1, ESAM, EVPL, EXOC3L4, EXOC5, EXOC6B, EXOC7, EXOG, EXOSC2, EXOSC6, F2, FAM3C, FARP2, FBLIM1, FBLN5, FBXO17, FBXO30, FDPS, FEN1, FERMT3, FGD4, FIG4, FKBP5, FLG, FLG2, FMO3, FMO5, FTO, FUCA2, FXR1, FXR2, GABRB3, GADD45GIP1, GAK, GAL3ST1, GALNS, GAPVD1, GBF1, GCA, GCAT, GFM2, GGA2, GHITM, GIPC1, GK2, GLUD2, GNA14, GNAO1, GNPDA2, GNPNAT1, GOLGA2, GOLGA7, GPC6, GPT2, GSPT1, GSTA1, GSTA2, GSTM1, GSTM4, GTF2A1, GTF3C1, GTF3C5, GUK1, GYG1, GYS1, H2AC6, H6PD, HBG1, HBG2, HDAC2, HIGD2A, HK3, HLA-C, HLA-DPB1, HLA-DRB3, HLA-E, HNF4A, HNRNPA1L2, HOOK1, HPRT1, HRC, HSCB, HSD17B14, HSPA6, HSPB6, HSPBP1, HSPE1-MOB4, HTRA1, HTT, IFT27, IGF2BP2, IGF2R, ILKAP, INPP4A, ISCU, ISG15, ITGA2B, ITGA3, ITGAM, ITGAV, ITGB4, ITIH2, ITM2B, ITPR1, JUP, KANK2, KANK3, KCMF1, KCNJ10, KIDINS220, KPNA6, KPRP, KRAS, KRT1, KRT10, KRT13, KRT14, KRT16, KRT17, KRT19, KRT2, KRT5, KRT6A, KRT6C, KRT72, KRT73, KRT75, KRT77, KRT78, KRT79, KRT80, LAMA4, LAMP1, LBP, LCP1, LETMD1, LGALS7, LGALSL, LIMCH1, LIMS1, LMAN2L, LMF1, LNPEP, LRP1, LRRC1, LRRC57, LRRC8A, LRRFIP2, LSM1, LSM14A, LSS, LTBP4, LUC7L2, LZTFL1, MAGOH, MAN2C1, MAP1B, MAP2K3, MAP2K4, MARK2, MBNL1, MBNL2, MCAM, MCM3, MED1, MELTF, MFGE8, MGLL, MIA3, MICAL3, MIEN1, MINK1, MINPP1, MIOS, MLXIPL, MOB1B, MPRIP, MRC2, MRM1, MRPL13, MRPL17, MRPL18, MRPL3, MRPL33, MRPL46, MRPL50, MRPL53, MRPL55, MRPS12, MRPS16, MRPS21, MRPS28, MRPS33, MSH3, MSN, MTA2, MTMR12, MTMR14, MUC1, MYCBP, MYL6B, MYOF, NAA25, NASP, NCCRP1, NDEL1, NDUFA7, NDUFAF4, NDUFB7, NDUFC2, NECAP1, NEDD4, NEDD4L, NEDD8, NEU1, NISCH, NLN, NME1, NMNAT1, NMT2, NOLC1, NOMO3, NPC1, NPHS1, NPHS2, NPR1, NRIP2, NRM, NRP1, NT5E, NUBP1, NUBPL, NUCB2, NUDT8, NUDT9, NUP107, NUP205, NUP85, OAS3, OGFR, OLFML1, ORM1, OSBPL10, PABPC1L, PACS1, PAFAH2, PAK1, PAK2, PANK1, PAPLN, PARS2, PARVB, PCBD2, PCDH11X, PCMTD1, PCSK1N, PCYOX1L, PCYT1A, PCYT1B, PDCD4, PDPK1, PERP, PES1, PEX1, PEX11G, PEX14, PFKFB2, PGK2, PGM3, PHLDB2, PHYHIPL, PI4K2A, PIGK, PIGS, PIK3C2A, PIK3CG, PIK3R4, PIP4K2A, PITHD1, PKN1, PKN2, PKP1, PKP2, PLBD1, PLCD1, PLD3, PLEKHA1, PLEKHF2, PLOD1, PNKD, PNN, POF1B, POLR2B, POLR2I, POSTN, POTEI, POTEJ, PPIC, PPM1F, PPOX, PPP1R1A, PPP2R5D, PPP2R5E, PPP4C, PPP6R2, PRKACB, PRKACG, PRKAG1, PRKAR1B, PRKG1, PRPF40A, PRPF6, PRPSAP2, PRSS1, PRSS2, PSMA4, PSMD14, PSMD4, PSME3, PTBP2, PTDSS2, PTGR3, PTPN1, PTPRD, PTPRG, PTPRS, PUF60, PXDN, PYGL, QRSL1, RAB11FIP3, RAB12, RAB1A, RAB25, RAB29, RAB35, RAB3GAP1, RAB4A, RAB8A, RABGGTA, RABL3, RAC2, RAD23B, RALB, RARS2, RBBP7, RBBP9, RBM3, RBMX, RBMXL1, RDH10, RER1, RFC1, RHOC, RIC8A, RIPK1, RIT1, RNASEL, ROGDI, RP2, RPF2, RPL35A, RPLP1, RPP30, RPRD1A, RPS27, RPS6KA1, RWDD1, S100A1, S100A7, S100A7A, S100A9, SAMHD1, SART1, SBF2, SBSN, SCARB2, SDCBP, SDR39U1, SEC24C, SEC24D, SEPSECS, SERPINA12, SERPINB12, SERPINB7, SERPINF2, SFXN4, SH3BGRL3, SHOC2, SIGLEC1, SLC12A7, SLC12A9, SLC16A4, SLC17A3, SLC22A5, SLC25A18, SLC25A22, SLC25A5, SLC25A6, SLC27A1, SLC2A2, SLC2A9, SLC34A1, SLC37A4, SLC39A11, SLC39A5, SLC9A3, SLCO4C1, SLURP1, SMAD2, SMAD3, SMAP2, SMARCA1, SMARCA4, SMARCA5, SMC3, SMTN, SMUG1, SNTA1, SNTB2, SNX30, SNX8, SORT1, SPART, SPON1, SPP2, SPRR2B, SPRR2G, SRM, SRP54, SRPRB, SRSF3, STAB1, STAM2, STAT2, STAT3, STAT5B, STK25, STT3B, SUMF2, SYAP1, TAF15, TAMM41, TAOK3, TAP1, TATDN3, TBC1D15, TBC1D9B, TBCE, TBCK, TBL2, TCIRG1, TEFM, TFAP2A, TFB2M, TGM1, TGM3, THEM6, THOC6, THSD4, TIMM9, TIMMDC1, TINAGL1, TLN2, TMBIM1, TMEM119, TMEM14C, TMEM160, TMEM161A, TMEM167A, TMEM50B, TMEM63A, TMEM65, TNFAIP2, TNPO3, TP53RK, TPM2, TPM4, TPP2, TPPP, TPRKB, TPRN, TRADD, TRAPPC1, TRAPPC3, TRIM26, TRMT11, TRMT61A, TSG101, TSNAX, TTC36, TTC39B, TUBA1A, TUBB1, TUBB2A, TUBB2B, TUBB3, TUBB4A, TUBG1, TWF2, TXLNA, TXNDC2, UBA3, UBE2D1, UBE2V2, UBE3C, UBE4A, UBL4A, UBQLN2, UBR4, UBXN4, UBXN7, UFC1, UFSP2, UMOD, UNC45A, UQCC1, USP15, UTP14A, VAMP7, VARS2, VBP1, VPS11, VPS13C, VPS18, VPS33A, VPS52, VTI1B, VTN, VWA5A, VWF, WARS2, WDR5, WDR7, WDR81, WLS, XPOT, XRN2, YBX3, YME1L1, YTHDF2, ZC3H15, ZC3HAV1, ZFP42
